Paper: PMC5514399
Source: Rummagene, which extracts columns of genes from supplementary tables. Genes are given as human symbols even where the study used another organism, and not in the table's order.

Column: main.nxml--Gene
Caption: AltTLR5, AltPKHD1L1, AltLARS2-AS1, AtltSERPINE1, AltCSNK1A1L, AltGPC5, AltLTB4R, AltTMP1, AltGRAMD4, AltMTHFR, AltAGAP1, AltGNL1 and AltRP11-576E20.1 (**Table 2**)  Alternative protein products from ovarian cancer biopsies identified by tissue top-down microproteomics (see also Supplementary Data 1). AltORF localization are either “CDS” for AltORFs nested within the canonical CDS but in a frameshifted ORF, “3′” for AltORF located in the 3′UTR region, CDS-3′ for AltORF overlapped in the CDS and 3′UTR region or “ncRNA” for AltORFs found in putative non-coding transcripts.Alternative protein products from ovarian cancer biopsies identified by tissue top-down microproteomics. AltORF localization are either “CDS” for AltORFs nested within the canonical CDS but in a frameshifted ORF, “3′” for AltORF located in the 3′UTR region, CDS-3′ for AltORF overlapped in the CDS and 3′UTR region or “ncRNA” for AltORFs found in putative non-coding transcriptsAPOL6CMBLTLR5PKHD1L1GNL1LARS2-AS1RP11-576E20.1SERPINE1CSNK1A1LGPC5LTB4RTMP1GRAMD4MTHFRAGAP1
Genes (12): PKHD1L1, CMBL, APOL6, SERPINE1, GNL1, MTHFR, CSNK1A1L, TLR5, GRAMD4, AGAP1, GPC5, LTB4R

Column: mmc2.xlsx-With_e_values-Gene; mmc2.xlsx-without_e_values-Gene
Caption: Supplementary Data 1List of identified proteins by top-down microproteomics using LMJ and PAM approaches
Genes (232): TIMM8A, FGA, TMSB4X, TMPO, CDV3, TBCA, ACTN2, STIM2, RTN4, SERPINA3, APOA1, LRRC14, SLC34A2, CFL1, TEX15, FLG2, H2AC20, OST4, UBC, S100A6, KLHL1, PPM1G, EEF1A1, POTEF, ACTA1, ACTB, ZC3HAV1L, PTMS, H2AC14, KRT1, HDGF, PDLIM5, PTMA, H2AC18, HNRNPA2B1, COPS9, TRIOBP, HSPB1, TMSB10, LRRFIP1, ACTG2, SOX1, H2AC12, ACTN3, STATH, NPY, NPM1, TTR, NUCKS1, RAB33B, RPS27A, GSTK1, DYNLRB1, MGARP, HIPK1, COX5A, CALD1, KRT10, MAVS, SNRPC, SLC4A9, FGG, S100A11, EEF1B2, ATP5PF, HINT3, SERP1, RBMX, VWF, MIF, PAGE2B, KRT8, MSL2, HNRNPD, DBI, HLA-DRB1, PPP1R1B, UBB, NOC2L, CSTA, HP, ADIRF, LSM8, MAPRE1, CLNS1A, ANP32A, TUBA1A, SH3BGRL, CAPRIN1, CTBP1, EIF5, MCF2, C15orf62, USP8, ACTC1, RRBP1, KRT7, GTF2I, TAGLN2, HSPE1, DDX17, HINFP, IGL, TUBA1C, S100A1, H2AC11, COX6B1, SRPRA, MAGED2, SLC35F4, SBF2, FAM221B, TUBB8, TBP, HMGB1, GLB1, GYS1, ILF3, PEBP1, ALDOC, TPI1, NCOA2, WWP1, DND1, LSM3, SLC16A1, FGB, FKBP1A, LSM6, SSB, LMNA, HBB, CCDC85A, C3, CHCHD2, IGSF1, PLEKHO1, SH3BGRL3, ALYREF, RPS28, HMGN1, INTS6, DOCK9, S100A13, SERBP1, HNRNPA1, VIM, SERPINA1, H2AC7, UFM1, CNTNAP2, ACTN4, CFAP44, CAST, FANK1, ZYX, PTPRC, HMGN2, GAGE2B, AZGP1, WBP2, UBAP2L, DPY30, TAGLN, CKAP4, DCD, ATOX1, EIF4EBP1, SUMO2, BOD1L1, TIAM2, CALM1, ABCA12, HNRNPA3, SNCG, ENTPD8, TPM2, NME5, PRH1, ERH, EIF4B, HNRNPL, GAGE7, MAP4, POTEE, MAN2B1, HSP90B1, HSBP1, H2AJ, TMEM86B, EPB41L2, LPIN3, ANKRD50, POTEI, VCL, ANK3, UTRN, XRN1, ACTN1, MARCKS, SMC6, ACTG1, MEGF6, H2BC17, TEAD4, HMGN3, EIF4H, UBA52, NIT1, CYP4X1, BTBD17, CTTN, MED12, GSPT1, NDUFAB1, PAGE2, POTEJ, EMD, TSC22D2, GORASP2, CALML5, ACTA2, HBA1, PITPNM1, TUBA1B, THUMPD1, PFDN6, PDGFRB, TUBB, YBX1, HNRNPA1L2, STMP1
